Paper: PMC11276392
Source: Rummagene, which extracts columns of genes from supplementary tables. Genes are given as human symbols even where the study used another organism, and not in the table's order.

Column: cimb-46-00438.nxml-Table_2-Unnamed_0
Genes (11): IL17RA, SLC1A3, SLC2A1, SLC2A3, SLC38A1, SLC38A4, SLC6A4, SLC7A5, SLC7A8, TJP1, TLR3

Column: cimb-46-00438.nxml-Table_3-Transporter
Genes (6): SLC1A3, SLC25A12, SLC40A1, SLC6A4, SLC6A8, SLC9A9
